Gene lists read by software from the paper's tables and supplementary files (Rummagene). Names were converted to human gene symbols, whatever the organism studied; row order is not kept.

Genes (21): SLCO1B3, ABCB11, SLC22A6, SLC22A3, ABCC5, SLC22A7, SLC22A5, ABCC2, ABCC3, SLCO1B1, ABCB1, ABCC1, SLC22A8, SLC22A1, SLC10A1, SLCO1A2, SLC22A4, SLC22A2, SLC47A1, SLC10A2, ABCG2
Column: 13238_2015_Article_148.nxml--Gene
Caption: coupling a downhill transport of another substrate. Major drug transporters are listed in Table **1**  Biological profiles of major drug transporters: expression, substrates, physiology and pathology*MDR1/P-gp/ABCB1BSEP/ABCB11MRP1MRP2MRP3MRP5BCRP/ABCG2NTCPASBTOCT1OCT2OCT3OCTN1OCTN2OAT1OAT2OAT3MATE1OATP1A2OATP1B1OATP1B3

Genes (12): ABCC3, SLC22A8, SLC47A1, SLCO1B3, SLC22A5, SLCO1A2, SLC10A2, ABCC5, SLC10A1, SLC22A4, SLCO1B1, SLC22A7
Column: 13238_2015_Article_148.nxml--Protein_alias

Paper: PMC4417677
